Gene lists read by software from the paper's tables and supplementary files (Rummagene). Names were converted to human gene symbols, whatever the organism studied; row order is not kept.

Genes (19): ACTB ALB ANXA2 BLVRB CA1 CA2 DCXR DSC1 DSG1 FLG2 GAPDH HBA1 HBB HBD HBG2 JPT2 JUP PRDX1 PRDX2
Column: v1.xml-Table_1-Unnamed_2

Paper: PMC8315109
